Paper: PMC3971368
Gene lists read by software from the paper's tables and supplementary files (Rummagene). Names were converted to human gene symbols, whatever the organism studied; row order is not kept.

Column: v1.xml-Table_1-Unnamed_11
Genes (6): LRBA, GSS, LMBR1L, CACNA1C, TRPC4AP, PBRM1

Column: v1.xml-Table_2-Unnamed_11
Genes (11): STK39, SYNE1, TRANK1, TNR, MAD1L1, TENM4, CACNA1C, NFIX, ANK3, PTPRT, SPRED1
